Paper: PMC12471120
Gene lists read by software from the paper's tables and supplementary files (Rummagene). Names were converted to human gene symbols, whatever the organism studied; row order is not kept.

Column: insects-16-00883.nxml-Table_2-Unnamed_0
Genes (12): MT-ATP6, MT-CO2, MT-ND4L, MT-CYB, MT-CO3, MT-ND2, MT-ND3, MT-ND6, MT-ND1, MT-ND5, MT-ND4, MT-CO1
